Paper: PMC9291324
Gene lists read by software from the paper's tables and supplementary files (Rummagene). Names were converted to human gene symbols, whatever the organism studied; row order is not kept.

Column: DataSheet_2.xlsx-net_network-mRNA
Caption: the intersected lncRNAs and mRNAs and constructed the co-expression network ( Figure 1D ; **Supplementary Data 2**)  LncRNAs-mRNAs network  Click here for additional data file
Genes (1512): CNKSR2 MNX1 ZBED6 RBM38 H2BC11 ZGLP1 TET3 LTO1 ABHD17B PRICKLE2 PHYKPL MAP3K2 SLC36A1 UQCC5 PDSS1 SH3RF2 PACSIN1 CDKN2D DAPL1 ZNF814 LBR IQCN HNRNPK RP9 LRRC14 ATP6V1F PLEKHG2 TMEM220 CTSO RRAS HES4 CCR4 NAALADL1 DST BCL3 PTCD3 PHF7 FBXO17 PYCARD TRIR QTRT1 SLC22A3 ACER1 NUCB2 FRS3 FOXO1 ASB2 GLRX2 KLK14 SAMD12 ENO2 NYNRIN ZP1 ANKK1 GSC KLHDC9 KCNJ8 PCP4 CCER2 SCPEP1 PHF21B SLITRK4 CCDC102A PCSK7 RPL14 DYNLT2 ZNF117 WDR27 BBS4 PLA2G4F STX19 SLC14A1 ZNF662 TRIM45 ZNF253 TMEM237 TNFAIP2 KANK2 MYOM1 SIRT2 TMEM184A FLCN ANGPT2 ASCL2 CEP89 NINL ACP5 TMEM35A BCL6B ZNF154 TK1 NCOA7 SH3GLB2 CNN1 NKAIN1 JAKMIP1 COA4 PAM16 PCDHB9 THYN1 SLC24A3 WWP1 PRRT1 AKR7A3 SYNPO2 ALAD TRIM29 ID4 CYP4B1 SERTAD1 MAMDC2 ACOX2 RUFY3 MALL CHRAC1 GABPB1 CPNE4 NFRKB NFIL3 COL23A1 NABP1 FLRT3 KMT2A PTGR1 CMTM8 BUB1 NET1 ARVCF COX6C GYPC PIMREG RPS2 MAPRE3 SOWAHA CHEK1 EPHA6 COL13A1 PGF BMPR1B AP1G2 CHRNA5 KLK15 CREBZF ZNF18 KCTD17 MRPS15 MUS81 CRYBA2 MCM4 NTNG2 TLNRD1 PLBD2 HFE STOX1 SALL3 AJM1 ZNF783 CDK14 ZMIZ1 LTBP4 EBF3 RORA GAS6 FAM124A BCL11A AMH GBP2 CNTLN PSMB1 SMUG1 CYP24A1 SCAND1 RASL12 NKTR BCL2L12 RAB27A PAQR6 IGFBP4 FRMD6 CCDC136 DNAAF9 FAM3B SNCAIP NPEPL1 CYP4X1 NUDT10 ZNF517 UBE2QL1 LAMB3 TIMP2 DEGS1 SRL PDE10A SLC41A1 ZNF251 PTTG1 RAP1GAP CA14 ADRA2C GPRIN1 ENTPD2 KRT17 MICA CCDC28A HPN ZBTB20 RARG ZSCAN18 BROX CCDC160 PIGL SLCO5A1 SLC6A19 CHRDL1 NAV2 PNMA5 NMRAL1 TOP2A IQGAP3 MAPK8IP3 TNFRSF11B GJC2 ZNF692 MSMB NFS1 P2RY11 FBXO2 LDLRAD1 MAFF ACSL4 MYBL2 FAM162B NOP58 ELOC SLC26A6 RBM12B COBL CMPK2 LPP FAM221A TRAM2 LEMD2 NSD2 NME5 ST6GALNAC1 RBMS3 NDUFB1 ATP8B4 WDR90 TYW2 S100A6 CCDC14 PYCR3 RCAN3 MKX TGFB1I1 APLN RMI1 VEGFA MBD4 FAM222A GATA2 BHMT2 ARHGAP39 POMGNT2 PAGE4 MET RAD9A EVC2 RNF112 ATAT1 SLC35F1 PNISR SNTB1 REPIN1 SLC1A1 GABRD MYL5 PLK3 REEP2 KIAA1217 TRPT1 CBLL1 ANOS1 SLC2A5 ID1 CTNNAL1 ELAC1 TMEM183A MYLK GABRE ARHGEF26 ARHGAP33 DPY19L2 MAP4K4 EIF2AK1 RFPL2 CENATAC PABPN1 DMTF1 SYNM EDARADD DCAF13 IGF2 FLNA SYT4 KIF21A PDLIM7 INO80D IFT140 TNIK GATAD2B IFIT1 OR51C1 PRELID3A MRPS23 SPAG5 ACAP3 METTL3 PEX10 ADPGK ACHE COX17 SOD2 XPO6 S100A16 WFDC1 DNAL1 EFNA5 IFT27 OXLD1 BBIP1 RND2 PDGFRA SYTL2 ZNF460 ANKRD54 ZNF682 TLE4 TRAFD1 SNRPB2 INSYN1 ZNF782 GLI4 NUCKS1 MCC GSTA4 DES MYH11 CHKB ABCC5 KIFC3 DPM2 H4C4 GNMT GPRASP1 CBX2 CNEP1R1 HOXD8 SAPCD2 PTPRM BUD23 ZNF652 REG4 ZFP41 ADM2 WDR24 RIC8B ZNF862 PPP1R14A CCDC50 MAP3K8 ADCY5 PPFIA2 EOGT ZNF75A LZTR1 BCL2L10 UCKL1 FOXC1 S100A4 TNRC6B SRCIN1 CBX8 BBOX1 NEIL1 MUC6 C19orf81 ZNF513 DNAJC17 NVL MGLL FAM13C PINK1 HPRT1 INTS8 LSM5 SLC26A1 PDS5A C19orf18 CPQ EXOSC2 MTARC1 PLCB4 LCN12 PCSK4 ARHGEF6 MKRN2OS TAX1BP3 EPHA4 ZNF776 TCF7L1 ZNF580 CLCA4 LRRC75B KCTD15 RALGDS ANKZF1 PLCL1 YWHAZ CEP131 SORBS1 ZNF577 PLAT LUC7L3 ABHD12 AVPI1 ABHD1 MTERF2 FOSB IMPA1 CCDC159 SSBP2 LIME1 MRPS22 PCP4L1 AOX1 CEACAM19 CYP2U1 SMIM29 NT5M RASSF3 HOXD11 MAPK8IP2 RHBDD3 B3GNT6 GPAA1 PCLAF PLBD1 ATP8B1 ZNF292 VIP COMMD3 DCN KCNMB2 CFAP44 UNC5D RRS1 SRGAP3 FSCN2 TXN MAPK4 POLR2J SEMA3F RARRES2 CRIP3 FABP5 PET100 EVX1 PLEKHO1 CSKMT LCLAT1 ABHD11 FCGRT PIK3R1 EYA4 H2AX OTX1 ERG DAPK1 RENBP ATP5ME CYP3A5 GJB3 CSAD EXTL2 RAB38 PTGES PRR11 FLT1 TNK2 NCAPD3 KCNJ2 PPP2R2A SMOC1 LMO4 DOCK2 DPH7 SAMD5 PTDSS1 RPL23 CCNH GPD1L ZNF707 AHI1 SELENOT FYRD1 TRO MRPL40 B4GALNT4 AMPD3 TM4SF18 FN3K DAZAP1 POU6F1 DDR2 PHF8 B9D1 HAUS7 SRPK1 SPEG NPNT SAMD1 PBK EFEMP2 TMEM234 AFF3 AOPEP NRXN3 DNASE1 VSTM4 ROR2 IL7R ALPK1 SUCNR1 SMPDL3A MMP7 CMYA5 GPR161 CBR4 LIMS2 ZNF550 ZNF768 VAV2 GUCY2D FAIM2 TAF1D ZC2HC1A ANTKMT ODAM HNRNPL PRPF3 DCST2 EHD2 GSTM5 NR2F1 SOCS3 PCDHB3 GMDS NXPE4 ABHD2 PRR22 ATP5IF1 WNK2 ADRA1A GRAMD2A ECHDC2 NDUFB6 MUC3A SLC39A2 SOCS2 DUSP4 HMBOX1 SFXN4 PPP1R14B CDK5R1 MPST FAT4 SUV39H1 COL16A1 ITPKC PRR16 CCNG2 CDC40 LEAP2 LCP2 HEXD CNRIP1 SLC25A45 PMPCB VAMP1 PNCK TSC22D3 ANKRD46 FRYL APOBEC3C C20orf96 SLC52A3 KCNMB1 NTN4 ALDH3A2 GALNT16 TLE2 DLK2 YJU2B QPRT SCRIB SCAMP5 BRICD5 S100A14 TENM1 PPM1E SGCG TTLL3 SIDT2 GLMP SEM1 GPX3 GLI3 RNASEH2A FKBPL RAB34 GPR4 KHDRBS3 ZNF7 NFASC DOLPP1 HDAC10 RGS11 YWHAG CPLX1 EDN3 RLN2 RGS9 MAP3K4 TP63 SWI5 DDX39B ULK3 CAPNS2 IDUA CFAP70 TEDC2 MTERF3 H2AJ FGFR2 ANO6 WNT5A JAM3 ASNS PPP1R12B VKORC1L1 PLPP6 PGM5 ITGA2 PCED1A TMEM150C CXCL6 ATF7-NPFF ERO1B TGFBRAP1 RPS7 ALDH1A3 CFAP298 SPATA6 STXBP6 GJB5 AKT2 HDAC1 CPA6 FBLN1 TCEAL2 ACER3 MYEF2 PGR BCAS1 HERPUD1 FAT2 LYG1 RNF152 GTF3A ANKRD34B NBL1 CLIP4 SCNN1G GLB1L3 HSD17B6 CUX2 PTGIS ADAMTS13 DOCK5 RIBC1 MAF1 ZBTB26 CCNF ZNF415 AFMID ZNF677 DALRD3 NAMPT MRAP2 LMOD1 SLF1 MLC1 DSCC1 MLYCD RIGI PEDS1 TMEM178B KIF23 EZH2 SEMA3E NBPF15 ITGB1BP1 CLDN11 MIEF2 YJEFN3 CHGA MICALL2 CRAMP1 RABGEF1 TSPAN4 HHAT SPTSSB NFIA EXD3 RSAD2 PTPN20 C8orf88 TRIM14 OIP5 MAPK15 STRBP ESRP1 MTHFD2L CAND2 DLX2 MUC4 FFAR2 ZDHHC1 AUH NUPR2 DPYSL2 RAD21 PWWP3B MGP UAP1L1 RALGPS1 SACK1H BMERB1 PPM1J SMS TTI1 SAMD11 VPS36 EHHADH GPR183 TMEM258 ZNF780A VPS37C C8orf76 FGF2 CCDC149 GSTM4 YPEL1 PRDM8 TMA7 RNF43 CSTF2 DGAT1 SLC10A5 SCIN PLK1 KRT5 RPL37 ATF3 NAT1 POLE3 GPR137 HPX C1orf74 MINDY3 VSIG10 ANKS3 FBXL6 CRLF1 CLIP3 ATG16L2 ZEB2 RSAD1 MSRB3 GSTM2 MST1 MYO1E ENY2 CACNA1C UBE3A SLC35F3 REL KHDC4 CHMP4C TMEM200B EFS B3GNT8 CLMB KMT5C KCNN2 MEIS2 CENPF MGAT4B ZNF696 RBMX MRGBP CEP68 UQCRB PPP1R7 PRTFDC1 COL7A1 DPP4 ANXA3 C19orf73 ZNF671 HS6ST3 SYDE1 ST6GALNAC4 C19orf53 MTDH LXN REXO2 KCNG3 ITGB1BP2 SDCBP2 CDC42EP5 TAF10 SAXO5 COL4A6 SLC51A NPR3 SOX15 RNF224 FLT4 SHARPIN ACTG2 SEC61G PAQR7 ZNF334 TOR1B SHB ARMCX4 PDCL CELSR3 CYP2S1 AIDA TMEM210 SLC27A6 H4C11 NHSL1 SLC2A4RG RGS10 GRPR TIGD1 CAVIN3 UCN TIMP4 AGMAT TACR1 RBMS2 PLCH2 ANKRD44 TMEM37 HAPLN2 TPX2 TRPC4 ANKRD35 RCHY1 DOK4 FGL1 H2AC17 CNTD1 FERMT2 SIDT1 POP5 RAPGEF4 FOXO6 RPS28 DECR1 PMM1 MRPL53 FOSL1 RAPGEFL1 INKA1 MZF1 CSRNP1 POLR2L GART WDR45B CCDC61 ANO7 NSMCE2 TRPS1 SYT9 ANKRD65 LGALS1 SCRN1 ST6GALNAC2 ZNF316 BICD1 GCNT2 PDCD6 PSMG4 LAMTOR2 GNG2 STAU2 ARHGEF25 PCF11 NXPH3 CEP95 VSIG2 NDE1 OGDHL SPPL2B CYP27A1 IFITM10 PRKAG2 ADRM1 CHLSN COPS5 E2F5 HSPB7 KRT13 PKMYT1 AGO3 DCUN1D3 DCLRE1A TARBP1 QRFP CYP4F22 C1orf54 PODN PTK6 HAAO ATP12A SURF6 FAM111A PLPPR1 BNC2 DKK1 RAC3 SH3RF1 PGAP4 LUC7L2 BOLA1 PCDHB16 GLIS1 ORMDL2 RASSF7 RPL8 MPC2 RBM6 ZNF623 SEPTIN5 TNS1 CD38 MAP3K14 TRMT1 BORCS8 TGFA AKAP19 PPOX SBK1 SCO1 TAGLN YBEY RPL30 DUOX1 GREB1 VCL XTBD1 PPP1R35 ABHD17A AKR1C1 PWWP2B RNF207 EPHA5 ARHGEF4 RNF208 MACC1 AHR HGH1 EPHX3 SNAP25 DNMT3B MFGE8 KAT2A CYSRT1 CTNND2 SLC16A8 MTHFD1L MEGF6 CTTNBP2NL MRPS17 ZNF587B CACHD1 KLB FZD10 WDR55 CHTF18 ZFAND1 MBNL2 REXO4 FXYD6 TBKBP1 ZNF644 RABIF UBE2S MATCAP1 NME1 CDCA3 JAZF1 ARSD ZNF775 CCDC169 UBE2G2 SNAPC4 SLC6A16 PDE6B PEBP4 PEX39 TIPARP TROAP CYP2J2 CACNG4 H2BC6 POU5F1B SLC27A5 MIX23 RNPC3 ARHGEF7 HOXB2 ADNP PRSS8 ZNF616 PCBD1 WFS1 PCGF1 ELK4 ZNF3 EBF4 SNX8 NRBP2 TSSK4 HUS1 SLC18A2 FUS THBS3 CCDC68 ZNF563 ZNF548 ATG5 MAMDC4 RASL11A PDSS2 EIF4A1 MAST2 PSAT1 HR PABPC1 DENND1A BIK INPP5E JHY NNAT TMEM81 ADCK5 ANKRD34A MYL9 DHRS13 NFAT5 TCEAL5 C3orf70 CHRM1 MATN2 AREG KCTD14 CDC42EP3 DLGAP5 SCGN MYOZ3 NIPSNAP3B SLC8A1 TMEM250 COX16 C1QTNF9B NOL4 TMEM252 SSBP4 EVA1C ATP11A CRLS1 CPAMD8 CLDND2 CSRP1 UBN2 SMIM10 POTEH MRGPRF TMEM40 TGFBR3 SCNN1D DIP2A HS3ST1 RACGAP1 IRAG1 FHL2 RBFOX3 TUT7 BIRC5 MR1 IRX4 GRAMD1A GPR87 JRK CCK NUAK1 WIPF1 ROMO1 CA8 SYNGR1 LDB3 ZNF250 RPL28 ANTXR2 CDKN1A CD46 PLLP CNN3 PDZRN4 SSPN CDH2 PDGFA SH2D1A METTL26 RPS15 CADPS ADM5 SAC3D1 ZNF358 ACYP1 CPNE2 ZNF841 RPS20 RAB17 ESM1 PPIA PCDHB10 INMT CYB5R2 ETNK2 CCDC8 TPM2 ACAD8 LCAT ENGASE NDRG2 RAB9B DSC3 COLEC12 SLC16A5 FAIM SH3PXD2B SPC25 PLCB3 GLCCI1 ACP4 NUDT13 MRRF RPL26L1 SKIC8 WFDC2 GRIK5 SLC60A2 TIMM8B AFAP1L2 PARM1 IQANK1 DMKN SYNE4 HERC6 MRPS33 LSAMP TMEM121B ZNF711 ZFP36L1 TMEM106A ARID3A GABRP CDK5 CAMKK2 TIGD5 PDE9A APOF MMP19 WNT11 SERP1 MYOCD NACAD RBIS RNF157 HEXIM2 CFAP69 DIPK1B PLEKHN1 NDN ADAM7 YIF1B GSTP1 ZFPM1 NIPAL3 CLEC2B SENP6 MPPED2 FDX2 TPM1 ZIC2 MRPL41 NTF4 RHPN1 TCF21 MDFI DACT2 POC1A VAMP5 SEPTIN9 H2AC8 ARHGAP10 ZNF92 HSF4 WNT3A MPLKIP CENPM FAM229A COL2A1 YWHAQ LIPH SLC52A2 RCBTB2 CYP39A1 GABBR1 ATP2B4 RNF185 RBP7 FGFBP3 MRPL15 UTP23 GRIN3A SERPINB9 MEIS1 WNT7B KLF4 ELOVL7 NHLRC3 TMEM256 SLC35D4 C1orf159 PPARD KIFC2 POLR2K TAF6L AJUBA NOX1 ZNF432 VMP1 P3H2 DUS4L TTC28 ACSF2 PLAC9 ARF5 FMC1 SPTSSA KLHL17 MPP2 JDP2 GGCT ANKRD6 LMNA P2RX1 ZNF789 PFDN6 TRIM46 FES THSD7A KRTAP13-2 TTBK2 ABCA2 USP14 DUSP15 MIOS SHPRH SCNN1B BTBD19 PSMB7 NUP62 SPC24 LURAP1 ASIC3 BMX MUCL1 CEP162 MKI67 H2AC11 PLPPR2 IER3 STAC RYR2 POLR2H ATP2A1 RBPMS HPSE2 HS3ST4 TRPV4 BEND4 MICOS13 MSI1 CAVIN1 CD40 FAM229B NFKBID MAP3K10 C1QTNF3 DEFB132 DPY19L3 SPINK8 NDUFAF6 SHROOM1 ITGB4 RIPK2 RILPL2 E2F1 IFI27L2 BNIPL DYNLT2B HOXD10 MFSD12 LSM4 MRPS28 COMMD5 FAM135A TMEM14C AZIN1 TRPC1 CTF1 CCSAP FGF1 MCRIP2 MARCKSL1 SLC22A17 AZGP1 H2BC9 ZSCAN16 LUC7L GRINA CDON ZNF606 GPRC5D ABAT ZNF511 ELF5 HSPB8 CCNL2 ZNF195 PBLD EFNB1 DUOXA1 CAMK1D OFD1 WNT10A SMTN EDNRA ZDHHC13 ODC1 MTX2 GAS2 NUP93 AP2S1 MIPEP HEXB RNF7 RASAL2 RAB26 AGAP6 TALDO1 C22orf42 NAA10 MEF2C MXD3 H2AC20 CHRNA2 PSMG3 ZFP36 MDM4 ZNF467 ETV1 TUBB2A SMARCD3 TENT5B USE1 UQCRHL UNC5C CCS HIGD1B RGS4 NCALD MAB21L4 RIN1 MOSPD3 SERPINF1 GCC2 UBAP1L DLG2 NUDT1 JPH4 ARHGAP20 HSF1 ZC3H6 JPH2 MORN2 PRR36 GNG4 ACTA2 TP53I13 RHOU OPRK1 C1orf115 MND1 OXER1 MSANTD2 SLC25A27 NAA35 SLCO3A1 ZFTRAF1 PKIA LRRN3 STING1 GPT EPO SPZ1 BEND5 GPR173 PRSS22 BDKRB2 F10 H2BC13 USF2 FGFRL1 NOTCH4 ATP5MC1 ISL1 LSM7 LRATD2 BECN1 CEP70 BCAT1 HEMK1 ZNF664 CELF1 ZDHHC18 RHOBTB1 LMNTD2 GPR37 ADAM19 EME2 BCAM ZFP62 KRT7 PGP ODF2 PLA2G4D LARP1 ZNF706 NFATC4 NRTN OLFML1 ZBTB34 MC1R AGER OPLAH ADAMTS5 GNL1 ZBTB6 ZNF655 ATP5MF DDX56 TUBG2 NOXA1 SCUBE3 HBEGF C2 PLCL2 CIZ1 ATP1B3 MT1M CASQ2 DNASE1L2 ARHGEF9 ALS2CL TGM4 ENTPD3 EPHA2 WIF1 TGM3 CLMP

Column: DataSheet_3.xlsx-corResult-TF
Caption: prognostic value, involving 5 lncRNAs, 28 TFs, and 37 interactions ( Figure 8 ; **Supplementary Data 3**)  TFs-lncRNAs network  Click here for additional data file
Genes (28): CBX8 RARA WDR5 EZH1 IRF5 LMNA IRF3 USF2 STAT5A JUND SRF MEF2C CDK9 GATA2 MAZ TCF21 BCL6 WWTR1 SOX17 SMARCA4 OGT JMJD6 CBX7 TCF7L1 FOSL2 CEBPB FOXA1 MYH11
